Gene lists read by software from the paper's tables and supplementary files (Rummagene). Names were converted to human gene symbols, whatever the organism studied; row order is not kept.

Genes (13): CD34 SMN1 NCAM1 FOXP3 CD14 CEACAM8 GAPDH CD8A PTPRC CD4 FAP CD68 CD163
Column: can-23-1711_supplementary_tables_s2-13_suppst2-st13.xlsx-Supplementary_Table_S2-Immune_Cell_Profiling_Core
Caption: Supplementary Tables S2-13  Click here for additional data file

Genes (10): IDO1 STING1 VSIR HAVCR2 TNFRSF18 CD276 LAG3 ARG1 CD274 CTLA4
Column: can-23-1711_supplementary_tables_s2-13_suppst2-st13.xlsx-Supplementary_Table_S2-IO_Drug_Target_Module
Caption: Supplementary Tables S2-13  Click here for additional data file

Genes (8): CD44 CD27 PDCD1LG2 ICOS B2M GZMB IL7R CD80
Column: can-23-1711_supplementary_tables_s2-13_suppst2-st13.xlsx-Supplementary_Table_S2-Immune_Activation_Status_Module
Caption: Supplementary Tables S2-13  Click here for additional data file

Genes (32): FOXP3 CD274 ARG1 CD27 ICOS CD4 PTPRC NCAM1 TNFRSF18 GZMB VSIR HAVCR2 BCL2 CD276 IL7R CD44 LAG3 CD40 CD68 IDO1 CD163 CEACAM8 CD8A PTEN CD34 CD14 CD80 FAP S100B CTLA4 PDCD1LG2 SMN1
Column: can-23-1711_supplementary_tables_s2-13_suppst2-st13.xlsx-Supplementary_Table_S5-protein; can-23-1711_supplementary_tables_s2-13_suppst2-st13.xlsx-Supplementary_Table_S6-protein
Caption: Supplementary Tables S2-13  Click here for additional data file

Genes (22): CD274 CD40 CD27 CD44 IDO1 BCL2 CTLA4 IL7R FOXP3 TNFRSF9 ICOS ITGAX GZMB CD163 CD276 LAG3 PTEN CD34 CD68 ERBB2 PTPRC CD8A
Column: can-23-1711_supplementary_tables_s2-13_suppst2-st13.xlsx-Supplementary_Table_S7-Unnamed_0
Caption: Supplementary Tables S2-13  Click here for additional data file

Genes (31): MKI67 CD44 CD3D CD163 GZMB TNFRSF9 CD40 ESR1 FN1 CD27 CTLA4 CD68 PTEN CD274 IL2RA CD276 FOXP3 CD8A HLA-DRB1 ITGAX ICOS CD34 HAVCR2 PTPRC IDO1 BCL2 PGR IL7R LAG3 MS4A1 ERBB2
Column: can-23-1711_supplementary_tables_s2-13_suppst2-st13.xlsx-Supplementary_Table_S7-Unnamed_1
Caption: Supplementary Tables S2-13  Click here for additional data file

Genes (336): DIO2 FLNA UPP1 BAK1 MCRIP1 VCL EGFR LMO7 ETV6 WSCD1 RASL11B MTCL1 PCDH8 LCP1 ULBP2 POPDC1 CARS1 NPR1 SELL CD7 HS3ST1 PDLIM1 PLA2G10 ARID5B HDAC4 SLIT2 DLGAP3 PLA2G4F C1QL4 ENOX1 RASGEF1A VGF DLX2 CCL22 MAPRE2 TMEM255B ITPRIP HMGA1 FN1 KAT2B ERP27 RTL5 CYLD GFPT2 MMP25 PLEKHN1 SOCS3 COL9A2 ITK UBE2QL1 PLXNC1 TLR2 DZIP1L ATP10D PLAUR LYSMD2 THBD RUNX1 ZYX SMAP2 ALOXE3 SMIM5 FSTL4 TUBB2A MAN1C1 SERPINB9 CNN2 HEG1 NAV2 MICAL1 TUBB3 LAMB3 MSX1 KCTD5 ASPHD2 GNB4 IRF8 CEBPD ITGA6 ALDH1A3 LSR SH2B3 GOLGA7B BCL6 NTN4 ABLIM2 RHBDF2 HSPB8 TFAP2A JCAD PDLIM7 ICAM4 TENM4 GRK5 FOXF1 C2CD4C RUNX2 CACNG6 TGM2 LAMC2 CLC KCTD12 BIRC3 ST8SIA4 TFPI2 SOAT1 ZC3H7B SLC44A3 EN2 SERPINB8 ADM NIM1K SYT12 RAET1L TMEM63C BATF RIPK2 ACTB MAF COL4A1 FOXI1 APCDD1 SFMBT2 LIF SLC25A22 PLA2G4C NGFR TPM1 PRICKLE4 FHL2 FAM149A CXCL10 TRAFD1 LRATD1 TNFRSF11B CLDN23 ARSJ RASD1 SPOCD1 GRAMD2B BHLHA15 IGFBP3 SDCBP2 APOD CNDP1 RMDN3 CNKSR3 STX11 MYO10 PLEKHG4B PERM1 EID2 TGFB2 SLC36A1 WDR1 ZDHHC14 FLNB TNS3 STAMBPL1 STEAP4 MFSD12 CX3CL1 LHX2 PXDC1 CYP1A1 NUAK2 SPTBN1 PAPSS2 RAB32 TNIK FLT1 HTR1E GAS1 PHLDA1 ADPRH SHANK3 MICAL2 FAT1 CAND2 IL7 TRIM47 LRRC3 NTNG1 ARHGDIB ARL4C ARID5A GPRC5B ANKFY1 FCRLB KRT17 SDC3 CPQ ITPRIPL2 RCAN2 CA13 KRT16 LOXL2 TLCD2 LIMS2 ULBP3 ALS2CL TCIM ATF3 DNAJA1 TNFRSF21 PPARG NPAS3 NKX3-1 ICAM1 C3orf52 PFKP TIPE3 ATOH8 RELB MYBBP1A UBD PREP SCARA3 ARHGAP31 NFIX CLDN1 TMEM158 ACER2 DOCK10 GPR39 RNF144A INKA1 CCDC71L SEMA3E NFKB2 GRM4 XIRP1 EFEMP1 ZNFX1 ANXA3 CYP1B1 RGS16 TNFRSF10A ACTN1 LYPD1 GALNT18 CASP10 CETP EHD1 JAG1 TNFAIP2 CYSRT1 SPHK1 IL32 PITX1 DAB2IP PHLDA2 EBF4 RNF224 CNDP2 CXCL16 BDKRB2 FAM222A JDP2 NFE2L3 ANKRD22 STAT5A TPRN NFKBIE COTL1 BIN1 GPR37 LRFN5 CCNA1 UNC13A PAX5 ST3GAL1 IKBKE DUSP10 CYP4V2 MYADM STAT3 SLCO2A1 C19orf12 ACTG2 TRIO MALL ENC1 MRAS ITGB8 MYCN SPRY4 KRT7 RAB36 EDN1 P2RX2 MAFF SPMAP2 TRIB2 ACTG1 NOL6 STOML1 PALLD CXCL11 FYN SEMA7A CLIP2 SLC9A7 RPS6KA4 MYD88 CTSE CXCL9 KCNK2 PHLDB2 SLC12A7 INPP1 SLC35F6 IL6 SEC14L2 PDE1B POLR3D MAP2 DRAM1 ITGA3 KSR1 DAPK2 ARPP21 ADGRF4 EHD4 TRIM26 SDSL EPHA10 TNFAIP3 HIVEP3 SYNPO S100A3 MACC1 CHSY3 KLHL23 AMOT VIPR1
Column: can-23-1711_supplementary_tables_s2-13_suppst2-st13.xlsx-Supplementary_Table_S8-IFNg_Early
Caption: Supplementary Tables S2-13  Click here for additional data file

Genes (428): TRIM69 TLR3 EXOC3L1 SMPD3 SYNM TCAF2 CCL17 DPP4 PLEKHA6 CLIC5 PLEKHG5 ART1 GIMAP2 MVB12A SERPING1 PRKD2 ATP8B4 HLA-DPB1 TSPAN15 TAPBPL P2RX5 ABCD1 MMAA GLRX MDGA1 CPT1B ADAMTSL3 SCNN1A BST2 IFI44 OAS2 RBM43 PSME2 IFITM1 APOL4 IFI35 JADE2 PARP9 IFITM3 NMI RGS10 LIPT1 TYMP TTC22 GSTK1 RTP4 SLC27A2 PYCARD TRIM31 MX2 HLA-E PSMA3 HLA-DOA ANGPTL6 TNFRSF25 GLI3 MUC1 ZMYND15 LHX1 TTLL6 SPTLC3 SOX2 KLHDC7A IGF2BP2 TMEM140 CD82 ERAP1 MAPK8IP2 DGLUCY RNF114 DDX60L PKD1L2 WNT3A ELOVL7 RILP C1QL1 UBE2L6 TNFRSF14 SLC2A12 PYY DNPEP GSDMC TMPRSS4 GBP1 CTSO SP6 IFI44L CIITA KARS1 WARS1 SDHA GALT C1S TRIM2 HLA-C CACNA1C C17orf100 BTN3A1 IFIH1 TBC1D1 BLNK C4A TRANK1 PLAAT3 HLA-DRB5 ACTA2 ANXA9 DAPP1 PARP3 FKBP11 GADD45G NAGS SACK1A NLRC5 RBCK1 RAPGEF3 UNC93B1 SLC25A28 KRT3 GAD1 SACK1E ADGRA2 GBP2 ACSS1 MUC20 NUB1 IL18 SECTM1 B2M TESK2 NKX3-2 LAP3 PSMA5 HERC6 SMTNL1 TAPBP SLC6A9 SCPEP1 APOL2 GRAMD1C SLC12A1 MOV10 HLA-B SAMHD1 ATG101 DOCK9 PLBD1 S1PR2 ADAMTS6 FYB1 PLA2G2A IL12RB2 HLA-DRA PRRT2 IRF7 CALCOCO2 SOCS1 MVP CFB ANKRD35 HLA-DPA1 SP100 ISG15 USF1 OAF PLSCR1 AIM2 IL18R1 DTX3L SLC15A3 FAM111A APOL1 PSMG4 BTN3A3 C1R FAS SAMD9 CHRNB1 XAF1 CELF3 MSRB1 CHRNA10 ACSF2 SLC25A45 SP110 RFX5 STAP2 PLSCR4 FBXO39 USP42 VWA3B IL18BP LYPD6B NDUFA9 RNF149 SPATS2L STS ADPRS CSF1 RNASEL ITM2B CEACAM1 IRF2 NRK TAP2 TAP1 CERS4 ADGRD1 ERAP2 HLA-DMA BTN3A2 DENND2B HPS3 FLT3LG ZNF385B PSMB8 ACSL5 OGFR PARP8 HLA-DQB1 FAR2 RHBDL1 MDK C5orf15 HLA-DMB HSD3B7 GPC3 SYTL3 LGALS3BP CP TMEM268 RNF31 IFIT3 APOL3 PJA1 RCN1 PHF11 STAT1 ETV7 TOGARAM2 CTSS ARRB1 UTS2 HLA-A RENBP CALCRL PRR29 KIAA0040 DPYD UBE2E2 GK ADGRE1 LMO2 GUK1 FBXO32 HLA-DRB1 ADAR PATL2 CMYA5 UBA7 PODXL CTRL NOD1 TNS1 OLFML3 PCGF5 OAS3 FRMPD3 IL17RC IFI6 PSMA6 SYT15 TLDC2 GBP4 PARP12 TRIM22 CYP21A2 OXGR1 PPP2R2C WDR86 OAS1 ADGRF3 LMNTD2 PSMA4 IFI27 CASP8 SCO2 AKAP7 TMEM51 IRF1 ANKRD13A CASP4 GLIPR2 CDK18 PARP14 HLA-F SHISA5 RHBDL3 CMPK2 CAST DUSP15 MR1 USP18 CFH CALHM6 KLHDC7B TRIM38 L3HYPDH GBP3 IFIT5 GSDMB IL12A GPR158 LGALS9 RUFY4 IL15RA C4B CHAD OPTN PER3 GMPR BCL2L14 REC8 GRAMD1B RIPOR2 RAB19 CASP7 DDX60 LAMP3 WDR25 CADPS2 RASGRP3 IRF9 FRMD3 FAM167B RSAD2 PML CD74 CPNE2 KRT4 TMEM229B HLA-DQA1 IFI30 MLKL HRCT1 PLXNA2 N4BP2L1 APOL6 RNF19B CIMAP1B ZC3HAV1 GBP5 CCDC102A DYNLT1 HNF4G LY6G6C IFIT2 SAMD9L HPGD PSMB10 RIGI STAT2 BATF2 STON2 IFIT1 SHFL FBXO6 TNFRSF19 MX1 PARP10 P2RY1 ISG20 ENTPD8 PLAAT4 PLEKHS1 CEACAM6 NTNG2 BTN2A2 ROBO3 POMP PSMB9 NHLRC1 HELZ2 ACP2 B3GNT3 CD274 ADIRF TCIRG1 DHX58 LMF2 CEACAM5 TRIM25 TMCO4 TRIM14 PLLP PPA1 FAM241A SMCO4 RNF213 IL15 PLCH1 ZBP1 MAOB MYO3A TNFSF10 IDO1 PRRG4 CCL25 CYP4B1 TRIM56 OASL ZNF296 APOBEC3B IL1RAPL2 IRF3 MOB3C PSME1 IL12RB1 LAPTM5 TMSB10 TRIM5 TMEM40 TRIM21 DEGS2 HSH2D SCML1 CMTR1 CAPN9
Column: can-23-1711_supplementary_tables_s2-13_suppst2-st13.xlsx-Supplementary_Table_S8-IFNg_Late
Caption: Supplementary Tables S2-13  Click here for additional data file

Genes (300): ERN2 POLE PRR15 MCM10 CHRM1 ATAD2 CEBPB MCM2 ITPKA MND1 CENPU PSMB2 ADM2 ACACB EXO1 THSD4 SGO1 CDCA7 LARS2 DSCC1 KIF18B DIAPH3 ST6GALNAC2 NTN1 DHTKD1 SLCO5A1 TICRR TUBB4B NCAPH NEURL1 LPAR5 MGP ASF1B TIFA TYMS PSMG3 YARS1 CIT PGCKA1 WDR4 STMN3 E2F7 ZGRF1 BOP1 FBLN1 TEDC2 CDC25B ALPK1 LRFN4 HLF MUC16 IL17RE MTHFD1 MVD FST MYBL2 SYBU SLC1A4 S100A6 SPC25 RRP12 ASCL2 MCUB PRIM2 CHTF18 CDSN MKI67 TRIM29 MTHFD2 PYROXD2 WDR62 H2AC20 CDC6 ZNF462 PSTPIP2 KIFC1 RAB5IF KCNK5 GAL PDK3 NCAPH2 CCDC86 ZNF750 LRFN1 PATL1 TP73 RAD51 ERCC6L RECQL4 MELK SKA3 MCM7 HS3ST3B1 RBM14 HROB MCM5 MT2A GINS2 MPV17L2 TSKU TRAIP NCAPG2 PCK2 CNIH2 POLD1 ESPL1 BCL2L12 TTC7A MBOAT1 CAPN2 CAPN8 CENPH FEN1 CAPG KREMEN2 JAZF1 RNASEH2A ADRB1 ASNS LRP8 ASS1 BEGAIN CDT1 MIF PLEKHA4 PYCR1 C1QTNF9B RAD54L TIMELESS CALM3 WDR76 MYB LIG1 SLC7A5 ICOSLG GSTO1 KIAA1217 S100P MTHFD1L NRM AK4 IQGAP3 NUPR1 NTF4 MCM6 CA2 KIF12 SMCO3 ZNF367 PIF1 HPSE SCFD2 OSGIN1 RAMP3 ARHGAP33 APOBEC3G PCNA RRM2 HSPA12A E2F8 SFN HELLS SP140L FANCI PRUNE2 CLEC7A C21orf58 OSBPL10 PDZK1 FDPS AIPL1 MOCOS CENPK MCM3 CDKN2C GMNN ACTL8 CTPS1 DUSP5 VAV3 HERC5 TACC3 NUDT6 MST1R FKBP5 AMER1 RMI2 LRRC59 ZWINT MON1A SLC7A1 CDC45 SLC43A1 AKAP5 GJB2 ZNF618 GCLM PHGDH IFNAR2 SHCBP1 IGFLR1 RDM1 CDC25A KIF24 EIF5AL1 CRAT FAM111B MRPL14 PMAIP1 ACBD7 CHAC1 CCM2L EHD2 DOK7 POLA2 ADA SH3BP1 FJX1 BIRC5 CDCA5 HPN PKIB ME1 SYNPO2 SLA2 CALML5 GINS1 KIF2C ACSS2 RFC2 TMEM270 CENPM E2F2 ACOT7 SLC22A31 TUBB6 CHAF1B MYEOV PKMYT1 C3 CLSPN DTL PIM1 TONSL FOXC1 ORC1 PCLAF PTGDR2 GINS3 OIP5 CGAS IL27RA HS3ST3A1 PPRC1 CXCL12 BACH2 MCM4 VXN FANCD2 CDCA3 BRCA1 E2F1 SKA1 FOXM1 KLK6 LDHA TK1 JAK2 AURKB NHEJ1 TCF19 IFITM10 NAALADL2 NRGN PRIM1 SLC7A11 METTL1 ESCO2 SMTNL2 LEF1 ANXA2R HAUS5 RAD51AP1 TUBA1C CDCA2 UGT8 CBR3 SYNE1 CD44 MVK HASPIN ETV4 CA11 RIBC2 CLCN4 ZNF488 EIF2AK2 GINS4 PGP SOX18
Column: can-23-1711_supplementary_tables_s2-13_suppst2-st13.xlsx-Supplementary_Table_S8-E2_related
Caption: Supplementary Tables S2-13  Click here for additional data file

Genes (649): SYBU RNF144A TPM1 SP100 GLIPR2 TPRN MUC1 TRIM69 ATP10D C4A TFAP2A LRFN1 DIO2 OAS1 NHEJ1 MOCOS PMAIP1 SCML1 KRT16 MSRB1 MOV10 SHFL TNFSF10 GPRC5B CHRM1 PSMB8 C1QL4 TSKU ADGRD1 PLEKHN1 OSBPL10 C2CD4C SLC36A1 PSME2 ALPK1 MAF OAS2 DOCK10 ULBP3 S100A3 MYEOV HDAC4 ARID5A CHAF1B MDGA1 ISG15 SDCBP2 PPARG WDR4 STAT5A TRIM14 MOB3C RRP12 SLC7A11 PXDC1 PYCARD PCDH8 FKBP5 RUNX1 NUB1 FOXF1 RASD1 ZNF618 GFPT2 SLC6A9 TIFA FLT1 TRIM22 BACH2 SDSL NFIX BTN3A3 SCFD2 EDN1 RHBDF2 ALDH1A3 PARP3 CASP4 PSTPIP2 IL27RA SLC43A1 PHF11 SOCS1 MSX1 IFIT1 TCIM LRP8 POLR3D ATF3 YARS1 ICOSLG GBP1 SLC35F6 GNB4 RNF213 RNF149 CYP4V2 CHSY3 CNKSR3 GAD1 MALL ISG20 MX1 HERC6 FLNA CLDN1 CCDC86 ITGB8 ULBP2 CD44 GRM4 CD74 IFI44 ERAP2 HLA-B PERM1 STAMBPL1 EHD4 IRF9 ADGRE1 CTRL APOL1 PLAAT4 FAM222A PLEKHA4 TNFRSF10A SLC27A2 GMPR NLRC5 TMEM51 SAMHD1 IL15RA ZC3H7B TMEM158 EHD1 ERAP1 PHLDB2 CFB KRT17 WSCD1 TUBB3 NFE2L3 DUSP10 ATP8B4 OAS3 RBCK1 LRFN5 SERPINB8 PSMA6 DTX3L WDR25 TRIM56 ENOX1 SPRY4 DAB2IP GAL SMPD3 CCDC71L ITGA3 RCAN2 MTCL1 C3orf52 TTC7A GRK5 DDX60L IFI35 MAFF IL7 VGF TTC22 PDLIM1 DAPP1 IL17RE PYCR1 GLI3 TRIM25 RNF19B IFIT2 TMEM140 BLNK IRF7 LGALS3BP MTHFD2 CEBPD GRAMD2B SDHA SCO2 GLRX C19orf12 PLXNA2 PRRG4 TUBB2A UBA7 TRIM5 TMEM255B BEGAIN RSAD2 IGFLR1 ETV6 IFIH1 SHANK3 SMAP2 LSR TNIK RMDN3 NFKBIE JCAD APOL6 TLDC2 APCDD1 ITK AMER1 RUFY4 HEG1 KLHL23 BOP1 KRT7 GALNT18 FAS IL12RB2 SLC25A22 GJB2 VXN ELOVL7 SLCO2A1 NKX3-1 KIAA0040 ABLIM2 MAOB CARS1 GBP4 CGAS ADM2 VAV3 C1S ACP2 KLHDC7B EGFR IRF8 UBD CEBPB CD274 MAPK8IP2 NAV2 ENC1 MAN1C1 LRRC59 IFIT3 PITX1 RAB19 ZNFX1 GUK1 RPS6KA4 ASNS KREMEN2 IL32 LYSMD2 ETV7 GOLGA7B APOL4 PLSCR1 MVK TRAFD1 DAPK2 SERPING1 TRIB2 TNFAIP3 SLC25A28 FLT3LG UBE2QL1 RELB RIPK2 UNC13A HLA-A IRF1 MT2A TAP2 FDPS PRUNE2 IFNAR2 SMCO4 ADAMTSL3 TNFRSF21 ADAR PLA2G4C TYMP ACSL5 NTN1 HLA-C SYT15 IFI27 ABCD1 ZYX VIPR1 CAPN2 RASGEF1A CSF1 HS3ST3A1 NOL6 NTNG1 LRRC3 PJA1 PCK2 BATF2 NMI PRRT2 ALOXE3 GBP3 CASP7 EPHA10 USP18 FN1 USP42 LIMS2 SLC9A7 TUBB4B CYP1B1 BATF C5orf15 CETP ZBP1 LOXL2 RTL5 GCLM CXCL9 C1QTNF9B SYT12 JDP2 SPTBN1 CXCL10 ADPRS ADGRF4 ZMYND15 PHGDH GPR158 FYN EHD2 KCTD5 APOL3 MICAL2 TLR2 GBP5 AK4 ICAM1 PARP12 MYO10 S1PR2 ARID5B XIRP1 BIRC3 BCL2L14 LRFN4 STAT2 JAZF1 ST3GAL1 TNS3 PRKD2 CCNA1 MLKL SH2B3 SEC14L2 LAMP3 SLC1A4 CNN2 PSMB9 KIF12 LYPD6B ITPRIPL2 IDO1 DNPEP MAPRE2 ARSJ CCDC102A HIVEP3 IFIT5 TAPBP STAT1 CALHM6 LMF2 SP140L LIF CD7 GPR37 ASPHD2 ACOT7 ASS1 PALLD CASP8 IKBKE VCL CCL17 SMIM5 TFPI2 CA13 ACTN1 LAMB3 MFSD12 LAMC2 SLA2 CX3CL1 SECTM1 ST8SIA4 STMN3 MMP25 DPYD CMPK2 NUAK2 BTN3A1 MCRIP1 HLA-E CXCL11 ADGRF3 LAP3 MYBBP1A PPP2R2C LMO7 SLCO5A1 PLAUR THSD4 PSMG4 CHRNB1 RUNX2 FBXO6 TAP1 ICAM4 WARS1 CLIP2 TNFRSF14 L3HYPDH FRMD3 PGP CYP1A1 LGALS9 ETV4 COL4A1 IFITM1 TUBB6 RAET1L CXCL16 STAT3 MTHFD1L HELZ2 CIMAP1B SPOCD1 FOXC1 TUBA1C RTP4 SACK1A KCNK2 SLC12A7 ANKRD22 ACTG1 PARP14 NDUFA9 TMEM229B USF1 RASL11B B2M MRAS MYADM XAF1 PFKP DOK7 DENND2B HS3ST1 MX2 RIGI WDR1 MRPL14 ASCL2 GAS1 SERPINB9 HLA-F PLEKHG4B FAT1 DDX60 ANGPTL6 ATG101 BIN1 MON1A CADPS2 LMO2 DLGAP3 IL6 JAG1 MST1R UBE2L6 HMGA1 CEACAM1 MVD SPHK1 TMEM40 CTPS1 PHLDA2 COTL1 FHL2 ITGA6 PDE1B NOD1 SPMAP2 TBC1D1 HLA-DRB5 PDLIM7 EID2 IFI6 NGFR DUSP5 RILP STEAP4 CA2 DZIP1L LARS2 RGS10 LRATD1 ACTG2 JADE2 MR1 C1QL1 EXOC3L1 CAST SYNPO NFKB2 TMEM268 CDSN LCP1 CIITA OSGIN1 PLA2G2A BTN3A2 TRIM38 TAPBPL CTSO ME1 MAP2 TNFAIP2 EIF5AL1 ACTB CHAD PSME1 C1R KIAA1217 MVP TRIM47 IL15 KARS1 CTSS TNFRSF11B ACTA2 IRF2 ARHGAP31 SAMD9 REC8 ITPRIP INPP1 MPV17L2 DHX58 NIM1K JAK2 POPDC1 APOL2 IRF3 HSPA12A ADA BST2 PML IGF2BP2 OASL BCL2L12 STOML1 SOAT1 FJX1 FCRLB FLNB KSR1 SEMA7A PSMB10 SLC7A5 HLA-DRA CHAC1 STX11 SH3BP1 ADM RAB32 RCN1 CNDP2 ANKFY1 RAB36 GBP2 SDC3 TGM2 INKA1 ZNF462 ARPP21 SFMBT2 SPATS2L PAPSS2 SLC7A1 CLDN23 IL17RC OGFR TIPE3 PHLDA1 PPRC1 IFITM10 TNS1 ACSS2 RNF114 CTSE CAND2 C4B TRIM21 ZC3HAV1 PATL1 PREP SAMD9L SFN MCUB SCARA3 ZDHHC14 CA11 CXCL12 ARL4C BCL6 HS3ST3B1 CALCOCO2 FAM241A IFITM3 THBD CPNE2 OAF CLEC7A ZNF385B PAX5 MYD88 TRIM26 ADPRH OPTN VWA3B NTNG2 CYLD HLA-DRB1 SP110 PSMG3 CEACAM5 PARP9 IFI30 CASP10 CCL22 TRIO
Column: can-23-1711_supplementary_tables_s2-13_suppst2-st13.xlsx-Supplementary_Table_S9-HD_log2foldchange_1_padj_0_01
Caption: Supplementary Tables S2-13  Click here for additional data file

Genes (537): HLA-DMA KARS1 IRF1 SYNPO STAT2 ZNF618 HNF4G CHSY3 TFAP2A TRIM26 KCNK2 TRIM5 DIO2 MYD88 UGT8 TAPBP HLA-C RNASEL EXOC3L1 RAMP3 PSMA5 NOD1 LOXL2 TRIM69 KLHDC7B RAD51 CASP4 OAF TNFRSF14 SLC25A22 HLA-DRA CD74 PLAAT4 BTN2A2 TTC7A MCUB SP140L RIPK2 LRFN5 GBP1 MOCOS IL18BP DAPP1 XIRP1 PRRT2 ENC1 ASPHD2 MYCN CLC CENPU RNF114 BTN3A2 FAM241A PSMA3 ASS1 MAPRE2 RSAD2 L3HYPDH CEACAM1 CDC45 TRIM25 SHFL IFIT5 HLA-E REC8 CHRM1 RNF19B RCAN2 TCIRG1 AMER1 ITGA6 ADAMTSL3 TENM4 IRF2 TNS1 IFITM3 DDX60L IL12A IFI6 NLRC5 BCL6 MSRB1 MCM5 TIMELESS PRUNE2 ENOX1 IL12RB2 SDCBP2 NDUFA9 ST8SIA4 PML CXCL11 MAOB CHAD SPTLC3 GSTO1 MCM2 ADA IFI44L ASCL2 WNT3A TBC1D1 TNFSF10 E2F2 ADGRE1 UBA7 SLC44A3 NKX3-1 GBP2 CALCRL TMEM40 ACSL5 SAMHD1 SMIM5 TUBB2A CXCL16 ADGRF3 OAS3 HLA-F CTSE FCRLB TFPI2 MLKL FOXF1 OXGR1 GRM4 FDPS IL15 CFH FAM222A PFKP PLA2G4F CDC25A CDT1 AKAP5 HLA-DRB5 SCML1 GAD1 PSME1 SACK1A IFI27 C1S CHAF1B ADAR FKBP11 BTN3A1 COL4A1 ZNF385B BTN3A3 CELF3 SDHA PCDH8 FRMD3 GUK1 MOV10 IFIT2 PLLP IRF9 NUAK2 GSDMB OLFML3 XAF1 GAL NIM1K POLA2 RNF213 UBE2L6 JCAD EID2 HRCT1 CFB PLEKHG5 SMCO4 GBP5 DDX60 MVB12A IL15RA GINS2 SEPTIN6 GK MX1 PLAUR PLEKHG4B OASL MYBL2 ASF1B HLA-DPB1 SYBU TGM2 CLSPN IFIT1 SPATS2L HLA-B FAM111B ACOT7 GMPR GLRX LGALS9 ACBD7 ADGRF4 CASP7 ANKRD35 EGFR IDO1 MVP HSD3B7 GALT MDK SP100 USP42 DTL ADM CXCL10 RBCK1 TCF19 ATP10D MOB3C STAT5A IFI30 CASP10 CEACAM5 ZNFX1 POLR3D N4BP2L1 LAMP3 GINS3 ITPRIP PRKD2 C1R ZMYND15 CYP1B1 PMAIP1 FYB1 KAT2B CMTR1 STAP2 TMEM229B VWA3B INPP1 CMPK2 CDC6 SLC9A7 SAMD9L TRAFD1 TLCD2 GRAMD1C ANKRD22 PARP9 PLCH1 PLEKHA4 HPGD TCAF2 TRIM22 DPP4 HASPIN SCO2 RCN1 CXCL12 GRAMD1B TRIM14 BATF2 HLA-DQA1 SEPTIN4 USP18 CTSO ERAP2 WARS1 SLC27A2 SLC12A7 ACP2 LRFN1 DTX3L WDR76 TTLL6 FAM167B DSCC1 IFIH1 DYNLT1 HLA-DPA1 TRIM29 ELOVL7 MAPK8IP2 MCM4 ACTA2 RASL11B CYP1A1 ACTG2 PYCARD APOL3 MMP25 C17orf100 ACSS2 MDGA1 CA2 STAT1 LY6G6C ZC3HAV1 APOL4 TCIM KIAA0040 NFE2L3 MUC16 IFNAR2 C4A IL32 LYPD6B RAB19 NFIX CALHM6 STAT3 NTF4 IFI44 CCL22 RIBC2 ISG20 POMP HLA-DQB1 FLT3LG C3 TK1 ABCD1 SLC25A28 MCM6 NKX3-2 CAPN2 CCL25 FAS GSDMC PAX5 FN1 HTR1E RTP4 LAPTM5 CLEC7A CALCOCO2 HS3ST3A1 CADPS2 VIPR1 ISG15 CDCA5 SMPD3 PKMYT1 MT2A LDHA IFI35 SFN UBE2E2 SCPEP1 NUB1 P2RY1 MUC1 JADE2 SYNM PLXNA2 ANGPTL6 MTHFD1 S1PR2 ATP8B4 HLA-DMB ACSF2 IL17RC ERAP1 TRIM21 SH3BP1 SHISA5 TPRN CX3CL1 TLDC2 SYT15 HELZ2 RUFY4 LAP3 PSME2 DENND2B BATF TAPBPL GINS4 WDR62 ZNF488 PRICKLE4 RILP GPC3 CBR3 TAP1 POPDC1 CETP BCL2L14 KRT16 RIGI RHBDF2 PSMA4 IGFLR1 USF1 ARSJ CD274 GBP3 MX2 CDCA7 TAP2 PDK3 IGFBP3 MCM7 HS3ST3B1 DHTKD1 PSMB8 ITK OAS1 GBP4 MAN1C1 CTSS CIMAP1B ORC1 PHF11 DPYD CSF1 KLHL23 PCNA OPTN KSR1 GMNN CCL17 PSMB9 MR1 KRT17 UBD GNB4 ADPRS APOL2 INKA1 IL17RE ICOSLG MCM3 AIPL1 TRIM38 CXCL9 RMI2 EXO1 OGFR HLA-DRB1 CYLD ZBP1 SP110 MYO10 ADGRD1 RAB5IF PLSCR1 PPA1 STON2 NAGS PATL2 RASGRP3 SOX2 CYP21A2 PAPSS2 CASP8 MCM10 LMO2 ADPRH IFIT3 WDR25 ITGA3 SYNPO2 GPR158 LMF2 GINS1 DHX58 SERPING1 BST2 HPSE PLXNC1 TMEM140 STS ETV7 NMI ICAM1 TMEM255B LGALS3BP PSMB10 LAMB3 PRR29 IFITM1 C4B IRF7 ALPK1 IL18 C5orf15 SECTM1 CPQ SMTNL1 PSMB2 APOL1 GLIPR2 WDR86 E2F1 BLNK MYB HLA-A DUSP10 B2M CYP4V2 CLIC5 IL12RB1 PARP3 SOCS1 PARP12 NTNG2 IRF8 PSMG3 CIITA HERC6 PLA2G2A PJA1 BIN1 TYMP GSTK1 DNPEP ANKFY1 TRIM56 OAS2 SAMD9 CDK18 APOL6 MST1R PARP14 LIF ZNF367 MYO3A KRT7 C1QL1 GLI3 JAK2 CD7 CEBPD E2F7 FBXO6 PSMA6 PRRG4
Column: can-23-1711_supplementary_tables_s2-13_suppst2-st13.xlsx-Supplementary_Table_S9-Unnamed_1
Caption: Supplementary Tables S2-13  Click here for additional data file

Genes (580): OLFML3 CNIH2 CD274 ZBP1 BCL6 KLHDC7A FANCD2 SHCBP1 TLDC2 ASF1B CXCL10 NRM MT2A C4B HNF4G TCIRG1 RBM43 DHX58 GBP3 WDR76 CA2 JAK2 PDK3 IFI27 DTX3L USF1 HS3ST3A1 CYP4B1 AMER1 IL32 VWA3B UBE2L6 CDT1 EXO1 DPYD KIF2C RCAN2 RBCK1 FBXO6 MOB3C HPGD CERS4 SKA3 NUB1 ZNF618 TNS1 TP73 FAM149A PHF11 CTSO HLA-DRB1 TMCO4 MOV10 SYNPO UTS2 RDM1 C3 TMEM255B TNFRSF25 CALM3 GPC3 HLA-E PLEKHG5 DDX60L MVB12A HERC5 TYMS BIRC5 PATL2 FANCI SERPING1 MCM10 PLSCR4 BIN1 TMEM229B ELOVL7 VIPR1 ISG15 IL15 ZNF367 GBP4 BATF CASP10 CAPG GPR158 HASPIN CTSS LHX2 CDCA2 TEDC2 SLC25A28 IFI44 APOBEC3G PCLAF N4BP2L1 ESPL1 IL15RA ITGA3 ITM2B TCAF2 MYBL2 TPRN CD74 PSME1 RASL11B CDCA3 GINS1 HPSE CYLD TRIM25 KIF24 NCAPG2 SP140L ISG20 GBP5 IRF1 TAP2 SYTL3 RAD54L SKA1 MAPK8IP2 CCL17 CEBPD PRRG4 PMAIP1 ACTA2 CHAF1B BST2 PSMB8 SACK1A UNC93B1 LMF2 SPTLC3 LGALS3BP GAD1 PYY GNB4 CHRM1 SYNM TRIM21 DGLUCY PSMB9 BCL2L14 ADGRD1 LMO2 CMPK2 HLA-DMB ADGRF4 LAMP3 TAPBPL MMP25 SYNPO2 C21orf58 TGM2 NCAPH2 BTN3A3 IFI30 PLCH1 HLA-B AKAP5 LPAR5 CEACAM6 IL12RB1 ADGRA2 TRIM38 GBP2 RNF31 TRIM26 KSR1 PRRT2 MAF NEURL1 RNF213 IGFLR1 NMI MX2 SGO1 STAT1 ZNF385B TAPBP SLC27A2 SH3BP1 TLCD2 CLEC7A E2F2 ZNFX1 IRF2 SYBU IRF9 RENBP DPP4 DENND2B CASP4 KIAA0040 TNFRSF14 IRF7 RAD51AP1 TACC3 OAF RFX5 CDC25B S1PR2 ERAP2 FOXM1 FRMPD3 ATAD2 CHAD PLXNA2 CDCA7 MX1 ANGPTL6 TRIM22 DEGS2 ADGRE1 CLIC5 DAPP1 IFI35 RILP EXOC3L1 MCUB RECQL4 FN1 BLNK IGFBP3 NKX3-1 OPTN SPATS2L CENPH SYT15 GBP1 HLA-DPA1 E2F1 HPN TONSL SEPTIN6 USP42 KLHDC7B TICRR IFIT5 CLSPN SLC9A7 NRGN ACSF2 DDX60 CMYA5 UBD CBR3 PSMG3 ATP8B4 WARS1 UBA7 SLC2A12 PARP9 IL17RE MDGA1 CAST RCN1 HLA-DQB1 MAOB WDR25 CDC25A PLEKHS1 DHTKD1 SHFL TYMP CIT ANKRD35 NRK MST1R RSAD2 FOXF1 GMPR IFI6 PSME2 SOX2 TRIM69 PLBD1 SLC25A45 WDR62 JADE2 B2M RTP4 WNT3A APOL1 OASL REC8 RNASEL PRR29 CADPS2 NTNG2 HLA-A PLEKHG4B SMPD3 LYPD6B GSDMB NOD1 CEACAM1 CFB ANKRD13A MCM2 CYP21A2 ATP10D ADM CAPN9 RAPGEF3 SHISA5 HLA-DOA ERCC6L SMTNL1 C1QL1 MUC16 SDCBP2 ORC1 PLEKHA6 CD7 PRIM2 PYCARD PCGF5 TRIM14 GLRX CLDN23 NFIX MAPRE2 RIBC2 H2AC20 CDC6 CDKN2C IL12RB2 RASGRP3 CIITA ACBD7 CCM2L MYO3A PCNA ANKRD22 BATF2 MUC20 TRAIP HELZ2 MICAL1 PSMB10 SLC12A7 PLA2G2A PLLP ACP2 APOL6 TAP1 WDR86 LGALS9 SYNE1 CHRNA10 STS MCM5 SAMD9 NLRC5 SECTM1 FRMD3 PER3 KAT2B SOCS1 GALT ZWINT HLA-DMA NCAPH DNPEP DUSP15 IFIT3 PARP12 AMOT TRANK1 TMEM268 CFH CXCL9 CASP7 ADAR MKI67 PLAAT4 SAMHD1 CD82 TNFSF10 C17orf100 CMTR1 DSCC1 ACSS2 IRF8 PAX5 DUSP10 SLC12A1 CENPM OAS3 STAT3 ST8SIA4 CXCL11 ROBO3 PLEKHA4 IL1RAPL2 POLD1 MCM7 OAS2 STAP2 AKAP7 HERC6 ABCD1 USP18 IL17RC FAM111A CELF3 ERAP1 MOCOS TBC1D1 LIPT1 TCF19 KRT3 SAMD9L HELLS GUK1 ACSL5 SP110 GINS3 IFITM1 DOCK9 GRAMD1C GMNN HS3ST3B1 ADAMTSL3 ADAMTS6 IL18R1 PARP10 RNASEH2A PODXL KIFC1 CALML5 FAM111B E2F7 ZC3HAV1 PRICKLE4 CX3CL1 HLA-DRB5 CETP POLA2 IDO1 CSF1 OGFR ASPHD2 CALHM6 C5orf15 MSRB1 ZGRF1 XAF1 FKBP11 SACK1E BTN3A2 AURKB ADGRF3 ANXA2R SMIM5 HAUS5 HLA-DRA PSMA6 BTN3A1 MYB ZNF296 MUC1 MND1 SCPEP1 GK C4A PARP14 APOL4 LIG1 HSH2D CHTF18 SP100 ESCO2 FAM241A PLXNC1 APOBEC3B SCML1 NAGS TTC22 PKIB C1R MR1 RIGI CDCA5 TMEM140 TRIM5 RNF19B IQGAP3 PRKD2 CIMAP1B STAT2 MDK CDC45 HLA-F GSTK1 ICAM1 RRM2 RUFY4 GRAMD1B CDK18 NKX3-2 TLR3 PGCKA1 GINS2 KIF18B PARP3 ENTPD8 ENOX1 GINS4 LAP3 GRM4 OIP5 FCRLB IFIT1 SMCO4 HLA-DQA1 ARHGAP33 CEACAM5 MELK OXGR1 HLA-DPB1 GIMAP2 PML MAN1C1 CHSY3 ASS1 PKMYT1 CENPU ACSS1 MLKL IFITM3 KARS1 LY6G6C BTN2A2 OAS1 IFIH1 PLSCR1 APOL2 ETV7 CACNA1C CENPK SPC25 TENM4 DIAPH3 POLE TTLL6 ZMYND15 IFIT2 NAALADL2 TK1 CCL22 LHX1 FAS IFI44L UBE2E2 MVP TRIM56 FLT3LG APOL3 FEN1 HLA-C ANXA9 CALCRL HROB PLA2G4F RAD51 ART1 RMI2 RAB19 RFC2 DTL TESK2 E2F8 TIMELESS ALPK1 PRIM1 ACACB CASP8 BRCA1
Column: can-23-1711_supplementary_tables_s2-13_suppst2-st13.xlsx-Supplementary_Table_S9-Unnamed_2
Caption: Supplementary Tables S2-13  Click here for additional data file

Genes (496): IL1RAPL2 OAS2 UNC93B1 C4B PGCKA1 PKD1L2 GBP3 PAPSS2 ISG20 ADGRF4 BLNK STAT1 DRAM1 NTNG2 SLC27A2 ADGRF3 LAP3 PSME2 ADGRE1 TMEM140 CERS4 LAMP3 HLA-DQA1 HS3ST3A1 CASP8 RBCK1 IFIH1 IDO1 ACSS1 APOL6 RIPK2 ACSL5 IFITM10 GMPR SECTM1 CHAD ERAP1 TAPBP PARP8 HS3ST3B1 HLA-DRB1 OAS3 PSME1 CIITA ITGA3 BTN3A3 SHISA5 CX3CL1 PLEKHG5 LGALS9 MST1R FSTL4 SEPTIN6 S1PR2 C4A HLA-A CCL22 PLLP MGP UBE2E2 ADAMTSL3 VIPR1 KIAA0040 GBP2 MAF TLDC2 TNFAIP2 CAPN9 NAGS HLA-F XAF1 TNFRSF21 HPS3 BCL6 PRRT2 GSTK1 PLAAT4 PIF1 PATL2 UBA7 MT2A DNPEP PSMB10 CASP7 JADE2 TCIRG1 IFI44L SYT15 ART1 ZBP1 NPR1 BTN3A2 NEURL1 TNFAIP3 HLA-DRB5 RASGRP3 MSRB1 BTN3A1 ARSJ IRF2 PARP3 KCNK5 PLEKHS1 JCAD NLRC5 RBM43 RMI2 TNFSF10 SELL MOB3C ADAR GBP4 PML RCAN2 ITM2B MVB12A RCN1 OAS1 GSDMC MAPK8IP2 SP110 PLBD1 LIPT1 LMF2 C1QL1 FBXO6 LMO2 P2RX5 ROBO3 L3HYPDH CD7 GUK1 MAPRE2 NKX3-2 CDK18 HLA-DMB PSMB9 RGS16 HSH2D PARP10 LIF IL12A TCIM ERAP2 TYMP HLA-DQB1 CMYA5 HLA-C AKAP5 LY6G6C NUDT6 FAM241A LHX1 HERC5 OAF GBP1 AMER1 NKX3-1 CETP STAT5A TRANK1 HLA-DPA1 SLC12A7 ACP2 CBR3 RNF213 HLA-DPB1 B3GNT3 PKIB SHFL STX11 DGLUCY EGFR IRF8 MYO10 FN1 ALPK1 TBC1D1 B2M CLDN23 MCUB SACK1E IFI35 IFI6 IGFBP3 IRF9 PLCH1 PHF11 CXCL10 GBP5 TRIM5 TNIK ACTA2 PLSCR1 CALHM6 PYCARD TTLL6 IFITM3 FOXC1 ETV6 APOL2 SLC12A1 DUSP10 BST2 MMAA SYBU CASP10 MX1 MBOAT1 APOL4 CTSE CXCL16 GPR158 CP PRKD2 CIMAP1B RAB19 APOBEC3B N4BP2L1 GK CAST SOX2 CYP4B1 SAMD9 SYNPO2 GRM4 INPP1 FAM149A IL32 ADGRA2 UBE2L6 DEGS2 ATP10D CACNG6 TSKU RSAD2 HLA-E SAMD9L DDX60L BIRC3 KARS1 ST6GALNAC2 IFIT1 CD74 TRIM14 LGALS3BP CHAF1B SCO2 TMPRSS4 EXOC3L1 TSPAN15 BIN1 IRF7 RAPGEF3 ANKRD13A DHX58 PLAAT3 IFITM1 OPTN DAPP1 IRF1 PMAIP1 HERC6 SERPING1 GLIPR2 MOCOS PRRG4 GSDMB DDX60 CASP4 NOD1 ZNF618 SLC25A28 SMPD3 SDCBP2 GRAMD1C IL15 CNDP1 TOGARAM2 MUC20 KAT2B NMI SP100 CMTR1 ISG15 MUC16 CALML5 BTN2A2 ATOH8 TNFRSF11B MYO3A GALT GNB4 GRAMD1B UBD MVP ANKRD35 PLA2G10 KRT16 TMCO4 TFPI2 RNF19B PSMB8 SOCS1 ANKRD22 ZNFX1 HLA-DMA RHBDL3 USP18 MUC1 OGFR APOL1 PLA2G2A STAT3 TNFRSF25 TNFRSF19 MYB CEACAM1 APCDD1 SAMHD1 ACSF2 COL9A2 TRIM38 CLIC5 FAM167B MDK ELOVL7 FBLN1 HLA-B JAK2 IL15RA DTX3L PRICKLE4 NUAK2 PAX5 C5orf15 ICAM1 NUB1 ZMYND15 TGM2 TRIM22 MX2 SCNN1A CFB PLXNA2 MR1 PLEKHA4 RIGI WDR25 IFI44 HLA-DRA USF1 IGF2BP2 USP42 ANXA2R APOL3 S100A6 ENOX1 GPC3 FAS MOV10 CADPS2 KLHDC7A IFI27 HNF4G CACNA1C PLAUR SCPEP1 IFIT5 ANXA9 HEG1 CALCRL ADM ZNF385B SMTNL1 SCML1 FRMD3 DPYD VWA3B CD82 PRR15 MMP25 ZNF296 PLEKHG4B CTSO XIRP1 IL17RE SP140L SMCO4 ETV7 MDGA1 TLR3 OLFML3 MALL TAP2 MAN1C1 TRIM2 ACER2 RIPOR2 PARP12 MLKL CA2 BATF PARP9 CXCL11 AIM2 CEACAM5 NFIX CD274 RENBP TMEM229B ST8SIA4 SPTLC3 CMPK2 IL12RB2 TLR2 FLT3LG CYLD SACK1A MYEOV IFIT3 ADRB1 ATP8B4 ASPHD2 WARS1 HLA-DOA ZC3HAV1 PARP14 ADIRF S100P RTP4 TAPBPL OASL TRIM26 STS ADGRD1 FBXO39 BATF2 PSMG3 PLEKHA6 PCGF5 C1R TRIM31 TNFRSF14 MAOB CSF1 FAR2 OXGR1 MICAL1 TRIM21 GLRX KRT3 IL17RC TNS1 ABCD1 REC8 TRIM29 TRAFD1 FOXI1 ITPRIP PIM1 TAP1 ARRB1 FCRLB KLHDC7B SLC2A12 CYP4V2 CTSS PRR29 TRIM56 CEACAM6 IFI30 SMIM5 ANGPTL6 TESK2 KSR1 IFIT2 ZNF750 TCAF2 CCL17 SPATS2L HELZ2 CYP1A1 RILP STAT2 WNT3A CXCL9 BCL2L14 CAPN8 KRT4 CLEC7A SLC9A7 PSMA6 HPGD TRIM69 CHRNA10
Column: can-23-1711_supplementary_tables_s2-13_suppst2-st13.xlsx-Supplementary_Table_S9-Unnamed_3
Caption: Supplementary Tables S2-13  Click here for additional data file

Genes (283): DTX3L REC8 PSMB10 DLX2 STOML1 BTN3A1 TRIM26 TAP1 TRIM69 MPV17L2 FLT3LG PTGDR2 RBCK1 BTN3A2 GBP3 RCN1 NTN4 OASL HLA-E ST8SIA4 BTN3A3 FCRLB SOX18 TBC1D1 ANGPTL6 RBM14 SLCO5A1 SMTNL1 KCTD12 SMCO3 MLKL HLA-A ETV7 RNF213 ETV4 IL12RB2 HSPB8 C4B HLA-DQB1 LRATD1 CEBPD C1R ADGRF4 ATF3 OAS3 CD74 ADAR CCDC86 TAP2 BLNK IFIH1 SLC25A22 PLAAT4 MAN1C1 ICAM1 IFIT5 CYP1B1 CFB HLA-F IRF8 CSF1 CCL22 SLC35F6 HNF4G NLRC5 IFI27 IRF9 PLEKHA4 ZNF385B TRIM38 DAPP1 CALHM6 FJX1 GBP1 USP18 MAOB SP100 STAT3 OAF PHLDA2 COL4A1 UBE2L6 EN2 MUC1 OAS2 HLA-C PSME1 CCDC71L TNS1 SYNPO IDO1 USP42 BAK1 ARHGDIB PAX5 HLA-DRB5 CASP7 CHRNB1 APOL4 SECTM1 GNB4 BST2 SLC27A2 ADGRD1 USF1 TAPBP IL32 IFI6 ADPRS NFIX IL15RA IL15 PMAIP1 PSME2 ERAP1 MDGA1 SAMHD1 SEMA3E PRRT2 TRIM21 HLA-DRB1 NKX3-1 NTNG2 ZC3HAV1 KRT16 FRMD3 PLSCR1 PML SFMBT2 SMIM5 METTL1 HLA-B MRAS CD274 ANXA3 DNAJA1 ISG15 CXCL16 STAT1 DRAM1 SOCS1 LIF CEACAM1 PLXNA2 PARP8 ZYX FAM241A ERAP2 XAF1 SLC7A5 PITX1 NMI STEAP4 CYP1A1 EXOC3L1 MYD88 TRIM22 RAPGEF3 SAMD9 DUSP10 PHF11 NUAK2 ICOSLG C4A SP110 PSMB9 HLA-DRA TGM2 RRP12 STS MMP25 TAPBPL DDX60 LYSMD2 EFEMP1 SHFL MT2A KLHDC7B LGALS3BP GBP2 IRF1 IFI30 ACTL8 PRKD2 CLDN1 KRT17 RSAD2 TRIM14 TNFSF10 BIN1 CMPK2 PSMB8 PLA2G2A RAB19 IFITM1 TFAP2A CYP21A2 SYT15 APOL2 TRIM56 CLDN23 MIF ACTG2 GBP5 IFIT3 CBR3 DDX60L RNF144A TMEM63C HLF IFI44 APOL3 MACC1 FAS TLDC2 ZMYND15 FOXF1 BATF LGALS9 PSTPIP2 C1QL1 OGFR UBA7 IFIT1 OAS1 NOL6 IFIT2 TNFRSF11B CIITA SERPING1 STON2 IFI35 UPP1 VGF HLA-DPB1 ZNFX1 SOCS3 SLC12A7 CLCN4 WDR25 RIGI B2M MOB3C ENC1 TNS3 GPR158 HLA-DPA1 MX1 APOL1 IGF2BP2 NOD1 PRUNE2 TGFB2 FAM222A MVP APOL6 HELZ2 PLEKHS1 WARS1 PARP12 TMEM158 MSRB1 GBP4 LEF1 RTP4 HEG1 KIAA0040 CEACAM5 PARP14 EDN1 OPTN RNF19B LAMP3 TUBB2A CASP8 SMPD3 MAP2 STAT2 ACSL5 PARP3 PARP9 NUB1 BATF2
Column: can-23-1711_supplementary_tables_s2-13_suppst2-st13.xlsx-Supplementary_Table_S9-E2_log2foldchange_1_padj_0_01
Caption: Supplementary Tables S2-13  Click here for additional data file

Paper: PMC10543960 (part 1 of 2)
